Paper: PMC11846890
Gene lists read by software from the paper's tables and supplementary files (Rummagene). Names were converted to human gene symbols, whatever the organism studied; row order is not kept.

Column: 41467_2025_57047_MOESM3_ESM.xlsx-Supplementary_Data_2-Unnamed_4
Genes (55): MMP19, CXCL16, CDKN1B, IGFBP2, PIGF, CXCL5, BCL2, CTSB, FOXO4, CXCL9, CXCL3, CCL17, PLAT, EREG, CDKN2B, TIMP2, IGFBP7, BCL2L2, CCL3, IRF7, MMP12, MMP25, IGFBP4, VEGFB, IL1B, CCL4, CXCL1, IRF5, SERPINE1, IFNG, CXCL12, SERPINB2, BCL2L1, IFI16, MMP2, CXCL8, CXCR2, TGFB3, IL15, CDKN1A, MMP15, CDKN2A, IL7, CXCL14, VEGFA, TFEB, CXCL13, CCL2, CCL5, PLAU, MMP9, CXCL10, IGFBP3, MMP8, GLB1

Column: 41467_2025_57047_MOESM3_ESM.xlsx-Supplementary_Data_9-Unnamed_1
Genes (726): MSANTD4, SERTAD1, USP24, HTRA1, SMIM3, MTOR, SLC40A1, EHBP1L1, MYD88, KCND3, LRRC8D, IGFBP6, AP1B1, ZWILCH, NADK, RARRES2, DPP4, ARHGEF10L, SYNGAP1, SIRPA, EPB41L2, CHI3L1, C1GALT1C1, ZC3H7B, MCM3AP, VPS39, RCBTB2, USP28, STYX, ZNF592, COL6A2, RBM12, MLLT1, PIKFYVE, PIP5K1C, MTMR2, ACVR1, UHRF2, BMI1, SETD1A, SYNJ2, ZBTB17, ARSA, ZHX3, B4GAT1, RFNG, TRMT44, TMED8, H1-0, MICAL2, TREML1, GHDC, ANTXR2, ANKRD22, CHPF2, CNOT6, PLOD1, CKAP2, BRI3BP, FAM193A, PPARD, ATP10B, ZDHHC8, IGFBP7, TMEM94, MKI67, TELO2, BIRC5, FAM193B, PKIA, MYL9, ZNF692, AKR1C3, CYP1B1, COX18, SGPP1, SARS2, TUBGCP3, NUP210, ABCC1, TECPR1, SNCA, PTGDS, ZSCAN29, SUFU, PLOD3, RAB11B, CD24, MICALL2, TRIM23, CENPU, SAP130, LY75, SBNO2, CAMTA2, RAI1, TTI1, HPS3, PSTPIP2, SLC25A32, PITPNM1, FLVCR1, SZT2, CLSPN, LEMD3, GLE1, ATAD5, CHST15, RAMP1, CASKIN2, E2F3, CENPQ, F2R, FAXDC2, AAGAB, METTL21A, MAP3K5, HLA-DQA1, MGLL, TIMP3, NSMF, GPR107, RANBP9, RIT1, AP4S1, BPNT1, SKIC2, NINJ2, ATG2B, TUBGCP6, ACTA2, SOCS7, THOP1, CD320, RAB24, OAS1, PLPPR2, SLC35E2B, PIK3CA, TNRC18, PRKACB, BIVM, ALYREF, SLC25A43, PPP1R12C, CCL3, ZNF384, KIF3B, FANCI, PPP2R1B, ARFGEF2, ATR, CPSF3, FAM168A, ITM2C, ERAP2, ZNF506, SRGN, STAMBPL1, HPCAL1, CCL2, DENND4B, FUCA2, THADA, HCFC1, PCK2, PYGO2, EXOG, SLC35D4, CYBB, UBTD2, KLHL5, HNRNPH2, P2RX4, TXNDC5, NUDT18, CUL9, ZNF143, POLB, RHOQ, MAPDA, SIRAL1, POC1B, IKBKE, PARVB, MTA2, RUBCN, PLXNC1, PMP22, PPFIBP2, SSH1, ENTPD7, ECHS1, CA2, SPRED2, PHKA2, IL32, ARRDC4, CDCA7, FBXO6, STYXL1, PTGS1, KCTD2, ARMCX5, DUSP10, XXYLT1, RHBDD1, PACRGL, ECM1, EXOC6, TAX1BP3, NPL, SGSH, F13A1, CMTM3, SRC, HSD17B10, TEX2, SPOPL, WDR54, PLEKHG3, TCF3, PARG, B3GAT2, NBL1, NDC1, CLPB, NPDC1, PID1, TUBGCP4, CTSK, RAVER1, NCBP1, GBP3, MXD1, MAP3K12, MEMO1, ADAP2, PLTP, FGL2, ADAM9, COL3A1, LTF, SPARC, COXFA4L3, KCTD20, LMBR1, MCM2, ZNF668, VKORC1, URB1, NPC1, CENPF, ELK3, SPHK1, FRK, LIMK1, COCH, MPP1, CD14, FKBP2, SCRN3, CFB, ATP13A2, SLC35F2, AUP1, DHX57, SEMA4C, UGGT1, IDE, DDHD1, BCOR, CXXC5, PARP10, CHKB, TPM1, KDELR3, ZMYM3, CDK2, TPCN1, PKD2, SMC2, LRCH1, NBPF1, ANKRD52, R3HDM1, APOL3, MYO5B, PLCB3, UBE2S, DNASE1L1, EXOC8, HEATR3, EZH2, MTMR10, MTRR, CRTC1, LMNB2, TFF3, TFCP2, RHBDD3, PRR5, FPGS, IL6R, TAF4, SLC15A4, ARHGAP17, OGFRL1, DMTN, CLCN5, STK39, CLASP2, METTL4, SLC36A4, IFNAR2, CCL4, SLC37A4, GNG11, RRP36, CDKN2A, VIPAS39, AKAP19, MSH2, MICAL3, RGS1, NFE2L3, CSF1, RALB, CFAP251, CHD1L, PDE5A, TTYH3, DHFR, KPNA2, LMNB1, TRUB1, OPA1, ARRB1, MTMR6, PGM2L1, VPS54, NOP9, CALD1, CIDEB, MFAP4, ZNF516, ZNF236, XAF1, CAPN10, RFTN1, SLC41A1, SP110, CYP2S1, TRAF3, COG6, SLC39A11, BMP2K, COL1A1, OGFOD2, PAGR1, TGFBI, AFAP1, ZDHHC17, ACY1, ANKRD28, ARRDC3, LRG1, ANKRD29, RAB12, COL27A1, R3HCC1L, CDKN3, HS3ST1, TTC7A, CYP4V2, SLC25A39, NPIPA1, METTL22, SIAE, TATDN2, TMEM184C, NCOR2, CAMKMT, CCL5, ZER1, OLR1, NICOL1, FBLIM1, PYCR2, SLC31A1, MID1, MBD3, RAB30, MFSD12, WDR3, PCED1A, ENC1, NLRX1, TMEM175, NPLOC4, TRIB2, PTAFR, PROS1, PPP2R5D, OGG1, ZBED4, FAM53B, INTS2, FKBP15, CHIT1, CD69, HLA-DPB1, PHF8, MCM9, ECE1, WARS1, BID, PAG1, GBP4, STIP1, DNASE1, TANGO2, GK, PPM1F, ZNF362, NRP2, PRKAR1B, THRB, STAT5B, ARHGAP21, STT3A, GMPR, CASK, CEP135, CPOX, PTCH1, DNAJC11, TRIM14, ABCA2, SIPA1L2, SLC26A2, ENTPD6, TYMS, ABHD3, PIK3R4, PIGQ, RASSF3, RGL1, HAUS6, RFK, ACAP1, SMAD7, ITPK1, EDEM3, SH2B1, STRBP, GABPA, INTS3, ADGRL1, RNGTT, LPCAT1, ECH1, LPCAT4, BLTP2, INPP5A, TECPR2, CCND2, MAN1A1, L3MBTL2, SEMA3C, SPECC1, PPP1R21, GALNT7, TMEM160, TOR1B, SLC23A2, PANK4, SCRN1, CHML, NSF, GNS, QSOX1, SLC9A1, NCAPD2, SPATA20, PORCN, PFKFB3, KLF7, TNFAIP2, LRRC8A, NAGA, ENTREP3, TBC1D1, TTC9, ADI1, CEP78, BLNK, MDN1, ZNF318, TAP2, BCL6, MYO1B, RPS6KC1, EIF4E3, GNA12, CAMKK2, TAB1, CPD, MON1B, FAAP100, CBL, PLPP3, ATP13A1, PEX26, FBXL4, HYOU1, TRIM41, ODF2, CTSH, SNX30, MGAM, RAB29, TMEM39A, LGALS3BP, TK1, ST6GALNAC4, ACP2, CSGALNACT2, CD83, WDR45, YIF1B, AHR, MOB3B, NACC1, FYCO1, POU2F1, ZFYVE27, CAPN15, GPR155, AXIN1, KDM1B, CORO1A, SYK, LYSMD2, HAPLN3, CDA, EP400, SLAMF7, PPP1R9B, LMNA, ARHGAP10, NEK9, PRR12, XPOT, IL33, ALDH5A1, SEMA4D, BLMH, PIK3C2B, ETS1, PI16, EGR1, CCNA2, CRTC2, LRP5, C12orf75, NAPRT, DCBLD1, NPAT, IL7R, BRCA2, TMEM120B, TSLIG3B, ACSF3, UPP1, FAM217B, FAM117B, TAOK2, CDK8, NUDT16, RARA, SACS, DNAJC16, SATB1, HPS5, NOMO1, MBTD1, MMD, TBC1D2B, RGS16, NRP1, TRAPPC11, FHIP2B, RBL1, PNPLA6, ARAP1, XYLT1, TADA2B, STK11IP, VPS50, HLA-DPA1, GPR183, TMEM45B, TERF2, BHLHE40, CHST3, MCPH1, TBC1D10B, MMP9, SMG5, MRI1, NNMT, TIMP2, ELP5, TGFBRAP1, TMEM260, MOB1B, ERGIC3, MGP, MOB3A, UBE2C, DSN1, MOSPD2, PHF2, TCIRG1, SBF1, NFASC, FGFR1, CLU, AGPS, ATAD2, EXOC2, MEX3C, ERMP1, SENP1, PHF12, CD36, TAMM41, CASP1, NUSAP1, TBC1D13, SLC12A2, CCDC88C, MCTP2, HS2ST1, PDLIM7, PYGL, RAB23, BMAL2, OAF, CEP120, AKR1B1, RBM38, SLC30A1, CCSAP, POLE, PLXNA1, SNX19, C11orf24, STON2, SLC43A3, ATP11B, MZB1, ZNF513, PWP2, GPX3, GALC, PCSK6, ALG1, SEC24A, CKAP5, UBIAD1, FBXL20, UGGT2, TUBGCP5, ZMIZ2, EXTL3, SETD1B, CD3E, BRCA1, CCL4L2, FOXRED2, MROH1, SLC16A14, C4orf46, RC3H2, NOL6, PHF6, ABHD10, ANO6, POLR2E, ZDHHC18, ADGRA3, PIGK, MCM5, SLC39A8, FZD1, PI4KA, MCM6, EPG5, WDR83, ENDOD1, MAN2B2, UNKL, PRDM1, EIF5AL1, WDFY3, ZNRF2, SPR, TMEM147, SEC24D, PFKFB2, MYO1E, IRAK3, SFXN5, HLA-DRB1, FSTL1, BMP1, AMPD2, CMTR1, TOP2A, HLA-DRA, G0S2, GALM, RAB31, PIK3R2
